Paper: PMC9124663
Gene lists read by software from the paper's tables and supplementary files (Rummagene). Names were converted to human gene symbols, whatever the organism studied; row order is not kept.

Column: 18_2022_4331_MOESM12_ESM.xls-Sheet1-Table_S2_Differently_expressed_genes_in_NC_and_siMettl14
Caption: Supplementary file12 (XLS 74 KB)
Genes (267): ACKR3, ADAM15, ADAM19, ADGRE1, AK1, AKIRIN1, APEX1, APOBEC3A, ARMC1, ARSG, ASNS, ATP6V0E2, BCKDHA, BORCS8, BRIX1, C1QBP, C1QTNF1, C1orf35, CAPN15, CAPN5, CARHSP1, CCDC200, CCL15, CCL28, CCN2, CCNA1, CCNB1IP1, CCR7, CD300E, CD86, CDCA4, CDCA7L, CELF2, CES1, CFB, CHCHD10, CHRAC1, CLDND1, CNBP, COPZ2, COQ8A, CRLF2, CSNK1E, CXCL13, CXCR5, DAPK2, DBP, DCAF13, DCTN4, DCTPP1, DDIT4L, DDX55, DNAJB12, DOCK6, EARS2, EBF1, EBPL, EIF4A1, EIF4EBP1, ENO2, ERMAP, EXOSC5, FABP4, FABP5, FAM174C, FAM241B, FJX1, FN3KRP, FOS, FPR1, FXYD2, G3BP2, GABARAPL1, GDF11, GDF15, GFPT2, GINS4, GLUL, GNG4, GPR141, GPR84, GTF2H3, H1-2, H2AC6, H4C14, H4C15, HABP4, HDDC3, HLA-DOB, HLA-DQB1, ID1, IFIT2, IL12B, IL1A, IL21R, IL23A, IL36G, IL6, IL7R, INO80B, INSIG1, ITPRIPL2, KAT2A, KCNC3, KIAA0040, KLHDC8B, KRCC1, LAGE3, LANCL3, LAPTM4B, LHX2, LILRA5, LILRB2, LILRB3, LOC102723475, LOC122455342, LRP3, LURAP1L, LYRM1, MATK, MCUB, MEF2A, MIMS1, MKRN2, MLXIPL, MPEG1, MPI, MRPL36, MRPS25, MRPS34, MRPS35, MT1M, MXI1, MYD88, NBPF4, NBPF6, NCCRP1, NEDD9, NGFR, NKIRAS2, NME1, NOB1, NOP16, NPM3, NRSN2, NT5E, NVL, NXT2, P2RY6, PADI2, PAICS, PANX2, PC, PCDH20, PCDHAC2, PDXP, PGAM5, PHACTR4, PHETA1, PIK3R1, PLEKHJ1, PLIN2, PNKD, PNPLA3, PODXL2, POLD3, POP5, PPAT, PPP1R27, PRPS1, PSMD9, PTGES, PTPN9, PUM3, PVR, RAB43, RBM23, RBM7, RCC1, RCSD1, REEP4, RETREG1, RGCC, RHBDF1, RHOA, RHOU, RIPK1, RNF166, RPF2, RRAD, RRP8, RRS1, RSL1D1, RTL5, S100A12, S100A8, S100A9, SAMHD1, SC5D, SCN1B, SDHC, SERPINB9, SESN1, SGK1, SLA, SLC16A10, SLC17A9, SLC20A1, SLC22A16, SLC7A8, SLCO4A1, SLX9, SNU13, SORL1, SOWAHD, SQLE, SRP9, ST6GALNAC2, STEAP1B, SURF6, SYT4, TADA1, TARDBP, TCEAL4, TFPI2, TGIF1, THBS1, THOC3, THRA, TICAM2, TIMM17B, TIMM9, TIMMDC1, TLR8, TMED7-TICAM2, TMEM223, TMEM35B, TMEM38B, TMEM91, TNC, TNFSF13B, TNFSF8, TPST2, TRAM2, TREM2, TREX1, TRMU, TSFM, TSPOAP1, TUBA1B, UBD, UMAD1, UNC5C, UQCC2, USP36, WARS1, WDR75, XRCC3, YWHAE, ZBTB46, ZC3H4, ZFP36, ZFP90, ZNF121, ZNF548, ZNF84, ZNFX1

Column: 18_2022_4331_MOESM12_ESM.xls-Sheet1-Unnamed_7
Caption: Supplementary file12 (XLS 74 KB)
Genes (271): ACKR3, ADAM15, ADAM19, ADGRE1, AK1, AKIRIN1, APEX1, APOBEC3A, ARMC1, ARSG, ASNS, ATP6V0E2, BCKDHA, BORCS8, BRIX1, C1QBP, C1QTNF1, C1orf35, CAPN15, CAPN5, CARHSP1, CCDC200, CCL15, CCL28, CCN2, CCNA1, CCNB1IP1, CCR7, CD300E, CD86, CDCA4, CDCA7L, CELF2, CES1, CFB, CHCHD10, CHRAC1, CLDND1, CNBP, COG8, COPZ2, COQ8A, CRLF2, CSNK1E, CXCL13, CXCR5, DAPK2, DBP, DCAF13, DCTN4, DCTPP1, DDIT4L, DDX55, DNAJB12, DOCK6, EARS2, EBF1, EBPL, EIF4A1, EIF4EBP1, ENO2, ERMAP, EXOSC5, FABP4, FABP5, FAM174C, FAM241B, FJX1, FN3KRP, FOS, FPR1, FXYD2, G3BP2, GABARAPL1, GDF11, GDF15, GFPT2, GINS4, GLUL, GNG4, GPR141, GPR84, GTF2H3, H1-2, H2AC6, H4C14, H4C15, HABP4, HDDC3, HLA-DOB, HLA-DQB1, ID1, IFIT2, IL12B, IL1A, IL21R, IL23A, IL36G, IL6, IL7R, INO80B, INSIG1, ITPRIPL2, KAT2A, KCNC3, KIAA0040, KLHDC8B, KRCC1, LAGE3, LANCL3, LAPTM4B, LHX2, LILRA5, LILRB2, LILRB3, LOC102723475, LRP3, LURAP1L, LYRM1, MATK, MCUB, MEF2A, MIMS1, MKRN2, MLXIPL, MPEG1, MPI, MRPL36, MRPS25, MRPS34, MRPS35, MT-ATP8, MT-CO3, MT1M, MXI1, MYD88, NBPF4, NBPF6, NCCRP1, NEDD9, NGFR, NKIRAS2, NME1, NOB1, NOP16, NPM3, NRSN2, NT5E, NVL, NXT2, P2RY6, PADI2, PAICS, PANX2, PC, PCDH20, PCDHAC2, PDXP, PGAM5, PHACTR4, PHETA1, PIK3R1, PLEKHJ1, PLIN2, PNKD, PNPLA3, PODXL2, POLD3, POP5, PPAT, PPP1R27, PRPS1, PSMD9, PTGES, PTPN9, PUM3, PVR, RAB43, RABGEF1, RBM23, RBM7, RCC1, RCSD1, REEP4, RETREG1, RGCC, RHBDF1, RHOA, RHOU, RIPK1, RNF166, RPF2, RRAD, RRP8, RRS1, RSL1D1, RTL5, S100A12, S100A8, S100A9, SAMHD1, SC5D, SCN1B, SCO2, SDHC, SERPINB9, SESN1, SGK1, SLA, SLC16A10, SLC17A9, SLC20A1, SLC22A16, SLC7A8, SLCO4A1, SLX9, SNU13, SORL1, SOWAHD, SQLE, SRP9, ST6GALNAC2, STEAP1B, SURF6, SYT4, TADA1, TARDBP, TCEAL4, TFPI2, TGIF1, THBS1, THOC3, THRA, TICAM2, TIMM17B, TIMM9, TIMMDC1, TLR8, TMED7-TICAM2, TMEM223, TMEM35B, TMEM38B, TMEM91, TNC, TNFSF13B, TNFSF8, TPST2, TRAM2, TREM2, TREX1, TRMU, TSFM, TSPOAP1, TUBA1B, UBD, UMAD1, UNC5C, UQCC2, USP36, WARS1, WDR75, XRCC3, YWHAE, ZBTB46, ZC3H4, ZFP36, ZFP90, ZNF121, ZNF548, ZNF84, ZNFX1
